Paper: PMC12003712
Gene lists read by software from the paper's tables and supplementary files (Rummagene). Names were converted to human gene symbols, whatever the organism studied; row order is not kept.

Column: 41598_2025_94839_MOESM4_ESM.xlsx-Meta_analysis-Gene
Genes (55): ADCY5, ADGRD2, ALDH1A2, AXDND1, BTD, CARMIL2, CETP, CFL2, CIB4, CPNE4, CTCF, DNM3, EFCAB8, EIF2B5, FADS2, G6PC1, GABBR1, GRID1, HK1, IGF2R, IL1R1, IQCK, KCND2, KCNF1, KCNH2, KIF26B, LPL, MRAS, NALCN, NLRC5, OLFML2A, PLPP3, PLXNA4, PPA2, PTK7, RAD52, RCSD1, RNF44, SCMH1, SLC16A9, SLC22A1, SLC22A2, SPATC1L, STK3, SYNPO, TERT, TGFBR2, TIMD4, TRPM7, TULP3, TYW1B, WDR12, WDR82, ZNF311, ZSCAN5A

Column: 41598_2025_94839_MOESM7_ESM.xlsx-Sheet1-Unnamed_4
Genes (53): ABO, ACSF3, ANXA11, AQP3, ARHGAP27, ARHGEF38, ARL17A, ATP11A, ATP5PO, ATP6V1G2, BCL11A, CAT, CCR1, CCR2, CCR3, CCR5, CEP97, CIB4, CSF3, CYP4B1, EIF5AL1, FDX2, FOXG1, FUT2, GATA2, HCN3, ICAM3, ICAM4, IRF1, IRF7, KCNC3, LZTFL1, MRPS6, MTX1, NR1H2, NSF, NUCB1, PIR, PLEKHM1, PLSCR1, RAB2A, RASIP1, RPL24, SLC22A31, SLC22A5, SLC34A2, SLC39A8, SLC6A20, TCF7L2, THBS3, TOMM7, TRIM46, TTC19
